Source: Rummagene, which extracts columns of genes from supplementary tables. Genes are given as human symbols even where the study used another organism, and not in the table's order.

Genes (27): AHR, AHRR, AIP, ARNT, EP300, ESR1, GTF2B, HAT1, HSP90AA1, NCOA1, NCOA2, NCOA3, NCOA7, NCOR2, NEDD8, NR2F1, NRIP1, POLR2A, POLR2B, POLR2C, PTGES3, RB1, RELA, SMARCA4, SP1, SUMO1, TBP
Column: oncotarget-05-10198-s002.xlsx-Sheet1-AHR_Pathway
Caption: tissue transcriptomic data, we obtained the PAS profiles characteristic of the above cancer types (**Supplementary datasets 2**)

Genes (506): ACVR1, ACVR2B, ACVRL1, AKT1, AKT1S1, AKT2, AKT3, ALK, ANGPT1, ANGPT2, ANGPT4, ANGPTL1, ANGPTL6, AR, AREG, ATF4, ATXN1, ATXN10, ATXN2, ATXN3, ATXN7, AXL, BAD, BAX, BCAP31, BCL2, BDNF, BMP1, BMP10, BMP15, BMP2, BMP3, BMP4, BMP5, BMP6, BMP7, BMP8A, BMP8B, BMPR1A, BMPR1B, BMPR2, BTC, BTK, CASP9, CCL1, CCL11, CCL13, CCL14, CCL15, CCL16, CCL17, CCL18, CCL19, CCL2, CCL20, CCL21, CCL22, CCL23, CCL24, CCL25, CCL26, CCL27, CCL28, CCL3, CCL3L1, CCL4, CCL4L1, CCL4L2, CCL5, CCL7, CCL8, CCN2, CCND1, CCND2, CCND3, CCR1, CCR10, CCR2, CCR3, CCR4, CCR5, CCR6, CCR7, CCR8, CCR9, CCRL2, CD2, CD27, CD28, CD4, CD40, CD40LG, CD70, CD80, CDC37, CDKN1A, CDKN1B, CER1, CHEK1, CHUK, CLEC11A, CREB1, CREB3, CREB3L4, CRIPTO, CSF1, CSF1R, CSF2, CSF2RA, CSF2RB, CSF3, CSF3R, CX3CL1, CX3CR1, CXCL1, CXCL10, CXCL11, CXCL12, CXCL13, CXCL14, CXCL16, CXCL2, CXCL3, CXCL5, CXCL6, CXCL8, CXCL9, CXCR1, CXCR2, CXCR3, CXCR4, CXCR5, CXCR6, DAP, DDR1, DDR2, DRC4, EGF, EGFR, EIF4E, EIF4EBP1, EPHA1, EPHA2, EPHA3, EPHA4, EPHA5, EPHA7, EPHA8, EPHB1, EPHB2, EPHB3, EPHB4, EPHB6, EPOR, ERBB2, ERBB3, ERBB4, FAS, FASLG, FGF1, FGF10, FGF11, FGF12, FGF13, FGF14, FGF16, FGF17, FGF18, FGF19, FGF2, FGF20, FGF21, FGF22, FGF23, FGF4, FGF5, FGF6, FGF7, FGF8, FGFR1, FGFR2, FGFR3, FGFR4, FLT1, FLT3, FLT4, FOXO1, FPR2, FYRD1, GAB1, GAB2, GABRA1, GABRA2, GABRA3, GABRA4, GABRA5, GABRA6, GABRB1, GABRB2, GABRB3, GABRD, GABRE, GABRG1, GABRG2, GABRG3, GABRQ, GAS1, GAS2, GAS6, GDF1, GDF10, GDF15, GDF2, GDF5, GDF6, GDF9, GFER, GH1, GH2, GHRH, GMFG, GNA11, GNA12, GNA13, GNA14, GNA15, GNAI1, GNAI2, GNAI3, GNAL, GNAQ, GNAS, GNB1, GNB2, GNB3, GNB4, GNB5, GNG2, GNG3, GNG4, GNRH1, GNRH2, GPC6, GPR119, GSK3A, GSK3B, GYS1, GYS2, HDGF, HGF, HRAS, HRH4, HSP90AA1, HTT, IGF1, IGF1R, IGF2, IKBKB, IKBKE, IKBKG, IL10, IL10RA, IL10RB, IL11, IL11RA, IL12A, IL12B, IL12RB1, IL12RB2, IL13, IL13RA1, IL13RA2, IL15, IL15RA, IL16, IL17A, IL17RA, IL17RC, IL18, IL18R1, IL19, IL1A, IL1B, IL1R1, IL2, IL20, IL20RA, IL21, IL22, IL22RA1, IL23A, IL23R, IL24, IL26, IL2RA, IL2RB, IL2RG, IL3, IL3RA, IL4, IL4R, IL5, IL5RA, IL6, IL6R, IL7, IL7R, IL9, IL9R, ILK, INSR, INSRR, IRS1, ITGA1, ITGA10, ITGA11, ITGA2, ITGA2B, ITGA3, ITGA4, ITGA5, ITGA6, ITGA7, ITGA8, ITGA9, ITGAD, ITGAE, ITGAL, ITGAM, ITGAV, ITGAX, ITGB1, ITGB2, ITGB3, ITGB4, ITGB5, ITGB6, ITGB7, ITGB8, JAK1, KDR, KIT, KITLG, KLF10, KRAS, LEFTY1, LEFTY2, LHB, LIF, LIFR, LMTK1, LMTK2, LMTK3, LTA, LTBP1, LTBP2, LTBP3, LTBP4, MAP3K5, MAPK8IP1, MDK, MDM2, MERTK, MET, MRAS, MST1R, MTOR, MUSK, NCF1, NGFR, NOS3, NPTN, NRAS, NRG1, NRG2, NRG3, NRG4, NTF3, NTF4, NTRK1, NTRK2, NTRK3, NUDT6, OGN, OSM, OSMR, P2RY13, PDE3B, PDGFA, PDGFB, PDGFC, PDGFD, PDGFRA, PDGFRB, PDPK1, PENK, PF4, PF4V1, PFKFB1, PFKFB2, PFKFB3, PFKFB4, PFKL, PFKM, PFKP, PGF, PIK3CG, PIK3R1, PIK3R2, PIK3R3, PIK3R4, PIK3R5, PIP, PLPP3, PPBP, PPP2CA, PPP2CB, PPP2R1A, PPP2R1B, PPP2R2A, PPP2R2B, PPP2R2C, PPP2R3A, PPP2R3B, PPP2R5A, PPP2R5B, PPP2R5C, PPP2R5D, PPP2R5E, PRKDC, PROK1, PSIP1, PTEN, PTK2, PTK2B, PTK7, PTN, PTPA, PXN, RAF1, RET, ROR1, ROR2, ROS1, RPS6KB1, RRAS, RRAS2, RYK, SEMA3A, SEMA4B, SEMA4G, SEMA5A, SLC2A4, SPON1, SYK, TEK, TGFA, TGFB1, TGFB2, TGFB3, THEM4, THPO, TIE1, TIMP1, TIMP2, TIMP3, TIMP4, TNF, TNFAIP6, TNFRSF10A, TNFRSF10B, TNFRSF10C, TNFRSF10D, TNFRSF11A, TNFRSF12A, TNFRSF13B, TNFRSF13C, TNFRSF14, TNFRSF17, TNFRSF18, TNFRSF1A, TNFRSF1B, TNFRSF21, TNFRSF25, TNFRSF4, TNFRSF8, TNFRSF9, TP53, TSC1, TSC2, TYMP, TYRO3, UTS2, VEGFB, VEGFC, VEGFD, WNK1, XCR1, XIAP, YAP1, YWHAB, YWHAE, YWHAG, YWHAH, YWHAQ, YWHAZ
Column: oncotarget-05-10198-s002.xlsx-Sheet1-AKT_Pathway
Caption: tissue transcriptomic data, we obtained the PAS profiles characteristic of the above cancer types (**Supplementary datasets 2**)

Genes (328): ABCB10, ABCB11, ABCB8, ABCC4, ABCG4, ADCY1, ADCY2, ADCY3, ADCY4, ADCY5, ADCY6, ADCY7, ADCY8, ADCY9, AKT1, AKT2, AKT3, ANGPTL6, AR, ARAF, AREG, BAD, BCL2, BDNF, BMP10, BMP15, BMP2, BMP3, BMP4, BMP5, BMP6, BMP7, BMP8A, BRAF, BTC, CACNA1A, CACNA1B, CACNA1C, CACNA1D, CACNA1E, CACNA1F, CACNA1G, CACNA1H, CACNA1I, CACNA1S, CACNA2D1, CACNA2D2, CACNA2D3, CACNA2D4, CACNB1, CACNB2, CACNB3, CACNB4, CACNG1, CACNG2, CACNG3, CACNG4, CACNG5, CACNG6, CACNG7, CACNG8, CALM1, CALM2, CALR, CAMK4, CASP3, CAV1, CCN2, CCND1, CLEC11A, CLEC14A, CREBBP, CRIPTO, CTNNB1, CXCL12, DAXX, DNAJB1, DRC4, EFCAB6, EGF, ELK1, EP300, FGF1, FGF12, FGF13, FGF14, FGF2, FGF22, FGF4, FGF5, FGF6, FGF7, FGF8, FGFR1, FGFR3, FGFR4, FLT4, FOS, FOXO1, FYRD1, GAS1, GAS2, GAS6, GDF10, GDF15, GDF2, GDF5, GDF6, GDF9, GFER, GH1, GH2, GHRH, GMFG, GNA11, GNA12, GNA13, GNA14, GNA15, GNAI1, GNAI3, GNAL, GNAO1, GNAQ, GNAS, GNAT1, GNAT2, GNAT3, GNAZ, GNB1, GNB2, GNB3, GNB4, GNB5, GNG10, GNG11, GNG12, GNG13, GNG2, GNG3, GNG4, GNG5, GNG7, GNG8, GNGT1, GNGT2, GNRH1, GNRH2, GPC6, GRB2, GTF2E1, GTF2E2, GTF2F1, GTF2F2, GTF2H1, GTF2H2, GTF2H3, HAT1, HBEGF, HDGF, HGF, HIPK3, HNMT, HRAS, HSP90AA1, HSPA4, IGF1, IGF1R, IGF2, IL2, IL2RA, IL3, IL4, IL6, IL9, JUN, KAT2B, KAT7, KDR, KLF10, KRAS, LEFTY2, MAP2K1, MAP2K2, MAP2K3, MAP2K4, MAP2K5, MAP2K6, MDM2, MET, MRAS, NCOA1, NCOA2, NCOA4, NFKB1, NFKB2, NGFR, NR2C2, NRAS, NRIP1, NTF3, NTF4, NUDT6, OGN, PARK7, PDGFA, PDGFB, PDGFC, PDGFD, PDGFRA, PDGFRB, PENK, PGF, PIK3C2A, PIK3C2B, PIK3C2G, PIK3C3, PIK3CA, PIK3R1, PIK3R2, PIK3R3, PIK3R4, PIK3R5, PKN1, PLCB1, PLCB2, PLCB3, PLCB4, PLCD1, PLCD3, PLCD4, PLCE1, PLCG2, PLCH1, PLCH2, POLR2A, POLR2B, POLR2C, PPBP, PPP3R1, PRKACA, PRKACB, PRKACG, PRKAR1A, PRKAR1B, PRKAR2A, PRKAR2B, PRKCA, PRKCB, PRKCD, PRKCE, PRKCG, PRKCH, PRKCI, PSMA1, PSMA2, PSMA3, PSMA4, PSMA6, PSMA7, PSMB1, PSMB10, PSMB2, PSMB3, PSMB4, PSMB5, PSMB6, PSMB7, PSMB8, PSMB9, PSMC1, PSMC2, PSMC3, PSMD1, PSMD2, PSMD3, PSMD4, PSMD5, PSMD6, PSMD7, PTEN, PTN, RAF1, RANBP9, REL, RELA, RELB, RHOA, RPS6KA1, RPS6KA2, RPS6KA3, RPS6KA4, RPS6KA6, RRAS, RRAS2, SEMA3A, SEMA4B, SEMA4G, SEMA5A, SHBG, SMAD3, SOS1, SOS2, SP1, SPON1, SRC, SRF, SUMO1, SUMO2, SUMO3, TAF2, TBP, TGFA, TGFB1, TGFB1I1, TGFB2, TGFB3, TGFBR1, THPO, TIMP1, TIMP2, TIMP3, TIMP4, TYMP, UBB, UBC, UBD, VEGFD
Column: oncotarget-05-10198-s002.xlsx-Sheet1-Androgen_receptor_Pathway
Caption: tissue transcriptomic data, we obtained the PAS profiles characteristic of the above cancer types (**Supplementary datasets 2**)

Genes (47): ABL1, AP3B2, ATF2, ATF4, ATM, BID, BRCA1, CCNB1, CCNB2, CCNB3, CDC25A, CDC25C, CDK1, CDK2, CDKN1A, CHEK1, CHEK2, CREB1, CREB3, CREB3L4, FANCD2, GADD45A, GADD45B, GADD45G, H2AX, JUN, MAPK11, MAPK12, MAPK13, MAPK14, MAPK8, MDC1, MDM2, MDM4, MRE11, NBN, NFKBIA, RAD50, RAD51, RAD9A, SMC1A, SMC2, SMC3, TLK1, TP53, TP53BP1, TP73
Column: oncotarget-05-10198-s002.xlsx-Sheet1-ATM_Pathway
Caption: tissue transcriptomic data, we obtained the PAS profiles characteristic of the above cancer types (**Supplementary datasets 2**)

Genes (30): ATF1, ATM, ATR, BRCA1, CCNB1, CCND1, CDKN1A, CDKN1B, CHEK2, DDB2, E2F1, ESR1, GADD45A, IGF1R, MSH2, MYC, NFYA, PCNA, POU2F1, RB1, RBBP8, SFN, SP1, SP3, STAT1, TERT, TP53, VEGFA, XPC, ZNF350
Column: oncotarget-05-10198-s002.xlsx-Sheet1-Brca1_as_a_transcription_regulator_effect
Caption: tissue transcriptomic data, we obtained the PAS profiles characteristic of the above cancer types (**Supplementary datasets 2**)

Genes (70): ARPC3, ATF1, ATM, ATR, BACH1, BARD1, BLM, BRCA1, BRCA2, CDC25A, CDC25C, CDKN1A, CHEK1, CHEK2, E2F1, E2F2, E2F3, E2F4, E2F5, E2F6, FANCA, FANCC, FANCD2, FANCE, FANCF, FANCG, FANCL, GADD45A, GADD45B, GADD45G, HDAC1, HDAC10, HDAC11, HDAC2, HDAC3, HDAC4, HDAC5, HDAC6, HDAC7, HDAC8, HDAC9, HELLS, HLTF, MDC1, MRE11, MSH2, MSH6, NBN, PLK1, POU2F1, RAD50, RAD51, RB1, RBBP8, SMARCA1, SMARCA2, SMARCA4, SMARCA5, SMARCAD1, SMARCB1, SMARCC1, SMARCC2, SMARCD1, SMARCD2, STAT1, TP53, TP73, UBB, UBC, UBD
Column: oncotarget-05-10198-s002.xlsx-Sheet1-BRCA1_Pathway
Caption: tissue transcriptomic data, we obtained the PAS profiles characteristic of the above cancer types (**Supplementary datasets 2**)

Genes (564): ADCY1, ADCY10, ADCY2, ADCY3, ADCY4, ADCY5, ADCY6, ADCY7, ADCY8, ADCY9, ADD1, ADD2, ADD3, ADRA1A, ADRA1B, ADRA1D, ADRA2A, ADRA2B, ADRA2C, ADRB1, ADRB2, ADRB3, AKAP1, AKAP10, AKAP11, AKAP12, AKAP13, AKAP3, AKAP4, AKAP5, AKAP6, AKAP7, AKAP8, AKAP9, AKT1, AKT2, AKT3, ANAPC1, ANAPC10, ANAPC11, ANAPC13, ANAPC2, ANAPC4, ANAPC5, ANAPC7, ANGPTL6, AREG, ARRB1, ARRB2, ATF1, ATF4, BAD, BDNF, BMP1, BMP10, BMP2, BMP3, BMP4, BMP5, BMP6, BMP7, BMP8A, BRAF, BTC, CACNA1A, CACNA1B, CACNA1C, CACNA1D, CACNA1E, CACNA1F, CACNA1G, CACNA1H, CACNA1I, CACNA1S, CACNA2D1, CACNA2D2, CACNA2D3, CACNA2D4, CACNB1, CACNB2, CACNB3, CACNB4, CACNG1, CACNG2, CACNG3, CACNG4, CACNG5, CACNG6, CACNG7, CACNG8, CALM1, CALM2, CALM3, CAMK1, CAMK1G, CAMK2A, CAMK2B, CAMK2D, CAMK2G, CAMK4, CCN2, CDC16, CDC23, CDC27, CDK16, CLCA1, CLCA2, CLCA4, CLCN1, CLCN2, CLCN3, CLCN4, CLCN5, CLCN6, CLCN7, CLEC11A, CLEC14A, CLIC1, CLIC2, CLIC3, CLIC4, CLIC5, CLIC6, CLNS1A, CNGA1, CNGA2, CNGA3, CNGA4, CNGB1, CNGB3, CREB1, CREB3, CREB3L4, CREBBP, CREM, CRHR1, CRHR2, CRIPTO, CRP, CXCL12, DCC, DRC4, EGF, EGFR, ELK1, FGF1, FGF10, FGF11, FGF12, FGF13, FGF14, FGF16, FGF17, FGF18, FGF19, FGF2, FGF20, FGF21, FGF22, FGF23, FGF4, FGF5, FGF6, FGF7, FGF8, FGFR1, FGFR2, FGFR3, FGFR4, FLT1, FLT4, FYRD1, GAS1, GAS2, GAS6, GCG, GCGR, GDF1, GDF10, GDF15, GDF2, GDF5, GDF6, GDF9, GFER, GH1, GH2, GHRH, GLG1, GMFG, GNA11, GNA12, GNA13, GNA14, GNA15, GNAI1, GNAI2, GNAI3, GNAL, GNAO1, GNAQ, GNAS, GNAT1, GNAT2, GNAT3, GNAZ, GNB1, GNB2, GNB3, GNB4, GNB5, GNG10, GNG11, GNG12, GNG13, GNG2, GNG3, GNG4, GNG5, GNG7, GNG8, GNGT1, GNGT2, GNRH1, GNRH2, GPC6, GSK3A, GSK3B, GYS1, GYS2, HBEGF, HDGF, HGF, HRAS, IGF1, IGF1R, IGF2, IGF2R, IL2, IL2RA, IL3, IL4, IL6, IL9, ITPR1, ITPR2, ITPR3, JMJD7-PLA2G4B, KCMF1, KCNK1, KCNK10, KCNK12, KCNK13, KCNK15, KCNK16, KCNK17, KCNK2, KCNK3, KCNK4, KCNK5, KCNK6, KCNK7, KCNK9, KCNRG, KCNT1, KCNT2, KCNU1, KCNV1, KCNV2, KCTD1, KCTD10, KCTD11, KCTD12, KCTD13, KCTD14, KCTD15, KCTD2, KCTD3, KCTD4, KCTD5, KCTD6, KCTD7, KCTD8, KCTD9, KDELR1, KDELR2, KDELR3, KDR, KIT, KITLG, KLF10, KRAS, LEFTY1, LEFTY2, LHB, LIPE, LTBP1, LTBP2, LTBP3, LTBP4, MAP2K1, MAP2K2, MAPK1, MAPK11, MAPK12, MAPK13, MAPK14, MAPK3, MAPK6, MAPK7, MDK, MEP1B, MET, MRAS, MTOR, MYL1, MYL11, MYL12A, MYL12B, MYL2, MYL3, MYL4, MYL5, MYL6, MYL7, MYL9, NFAT5, NFATC1, NFATC2, NFATC3, NFATC4, NFKB1, NFKB2, NGF, NGFR, NOS3, NRAS, NRG1, NRG2, NRG3, NRG4, NRP1, NRP2, NTF3, NTF4, NTN1, NTRK1, NTRK2, NTRK3, NUDT6, OGFR, OGN, PALM2AKAP2, PDE1A, PDE1B, PDE1C, PDE3A, PDE3B, PDGFA, PDGFB, PDGFC, PDGFD, PDGFRA, PDGFRB, PENK, PGF, PHKA1, PHKA2, PHKB, PHKG1, PHKG2, PIK3C2A, PIK3C2B, PIK3C2G, PIK3C3, PIK3CA, PIK3CB, PIK3CD, PIK3R1, PIK3R2, PIK3R3, PIK3R4, PIK3R5, PKIA, PKIB, PKIG, PLA2G10, PLA2G12A, PLA2G12B, PLA2G1B, PLA2G2A, PLA2G2C, PLA2G2D, PLA2G2E, PLA2G2F, PLA2G3, PLA2G4A, PLA2G4C, PLA2G4D, PLA2G4E, PLA2G4F, PLA2G5, PLA2G6, PLA2G7, PLCB1, PLCB2, PLCB3, PLCB4, PLCD1, PLCD3, PLCD4, PLCE1, PLCG1, PLCG2, PLCZ1, PLN, PLPP3, PPBP, PPP1R10, PPP1R11, PPP1R12A, PPP1R12B, PPP1R12C, PPP1R13B, PPP1R14A, PPP1R14B, PPP1R15A, PPP1R16A, PPP1R1A, PPP1R1B, PPP1R2, PPP1R3A, PPP1R3B, PPP1R3C, PPP1R3D, PPP1R3E, PPP1R3F, PPP1R7, PPP1R8, PPP1R9A, PPP1R9B, PPP3CA, PPP3CB, PPP3CC, PPP3R1, PPP3R2, PRKACA, PRKACB, PRKACG, PRKAR1A, PRKAR1B, PRKAR2A, PRKAR2B, PRKCA, PRKCB, PRKCD, PRKCE, PRKCG, PRKCH, PRKCQ, PRKD1, PRKD3, PROK1, PSIP1, PTK2B, PTN, PTPN1, PTPN2, PTPN3, PTPRA, PTPRB, PTPRC, PYGB, PYGL, PYGM, RAF1, RAP1A, RAP2A, RAPGEF3, RAPGEF4, REL, RELA, RELB, RGS1, RGS10, RGS11, RGS12, RGS13, RGS14, RGS16, RGS17, RGS18, RGS19, RGS2, RGS20, RGS21, RGS22, RGS3, RGS4, RGS5, RGS6, RGS7, RGS8, RGS9, RHOA, ROCK1, ROCK2, RPS6KB1, RRAS, RRAS2, RYR1, RYR2, RYR3, SCN10A, SCN11A, SCN1A, SCN1B, SCN2A, SCN2B, SCN3A, SCN3B, SCN4A, SCN4B, SCN5A, SCN7A, SCN8A, SCN9A, SCNN1A, SCNN1B, SCNN1D, SCNN1G, SEMA3A, SEMA4B, SEMA4G, SEMA5A, SPON1, SRC, TGFA, TGFB1, TGFB2, TGFB3, TGFBR1, TGFBR2, THPO, TIMP1, TIMP2, TIMP3, TIMP4, TNNI1, TNNI2, TNNI3, TP53BP2, TYMP, UCN, UTS2, VEGFB, VEGFC, VEGFD, YWHAB, YWHAE, YWHAG, YWHAH, YWHAQ, YWHAZ
Column: oncotarget-05-10198-s002.xlsx-Sheet1-cAMP_Pathway
Caption: tissue transcriptomic data, we obtained the PAS profiles characteristic of the above cancer types (**Supplementary datasets 2**)

Genes (357): ADCY1, ADCY2, ADCY3, ADCY4, ADCY5, ADCY6, ADCY7, ADCY8, ADCY9, AKT1, AKT2, AKT3, ANGPTL6, APAF1, ARAF, AREG, ARHGDIB, BAD, BAK1, BAX, BCL2, BCL2L1, BDNF, BID, BIRC2, BIRC3, BMP10, BMP15, BMP2, BMP3, BMP4, BMP5, BMP6, BMP7, BMP8A, BRAF, BTC, CACNA1A, CACNA1B, CACNA1C, CACNA1D, CACNA1E, CACNA1F, CACNA1G, CACNA1H, CACNA1I, CACNA1S, CACNA2D1, CACNA2D2, CACNA2D3, CACNA2D4, CACNB1, CACNB2, CACNB3, CACNB4, CACNG1, CACNG2, CACNG3, CACNG4, CACNG5, CACNG6, CACNG7, CACNG8, CAPN1, CAPN10, CAPN11, CAPN2, CAPN3, CAPN5, CAPN6, CAPN7, CAPN9, CAPNS1, CASP1, CASP10, CASP2, CASP3, CASP4, CASP6, CASP7, CASP8, CASP9, CCN2, CFLAR, CHUK, CLEC11A, CLEC14A, CRADD, CXCL12, CYCS, DAXX, DFFA, DIABLO, DRC4, EGF, EGFR, FADD, FAS, FASLG, FGF1, FGF10, FGF11, FGF12, FGF13, FGF14, FGF16, FGF17, FGF18, FGF19, FGF2, FGF20, FGF21, FGF22, FGF23, FGFR1, FGFR2, FGFR3, FGFR4, FLT1, FLT4, FYRD1, GAS1, GAS2, GAS6, GDF10, GDF15, GDF2, GDF5, GDF6, GDF9, GFER, GH1, GH2, GHRH, GLG1, GMFG, GNA11, GNA12, GNA13, GNA14, GNAI1, GNAI2, GNAI3, GNAL, GNAO1, GNAQ, GNAS, GNAT1, GNAT2, GNAT3, GNAZ, GNB1, GNB2, GNB3, GNB4, GNB5, GNG10, GNG11, GNG12, GNG13, GNG2, GNG3, GNG4, GNG5, GNG7, GNG8, GNGT1, GNGT2, GNRH1, GNRH2, GPC6, GRB10, GRB14, GRB2, GRB7, GZMB, HBEGF, HDGF, HGF, HRAS, HSPD1, IGF1, IGF1R, IGF2, IGF2R, IKBKB, IKBKE, IKBKG, IL2, IL2RA, IL3, IL4, IL6, IL9, KDR, KIT, KITLG, KLF10, KRAS, LEFTY1, LEFTY2, LHB, LMNA, LMNB1, LMNB2, LTA, LTBP1, LTBP2, LTBP3, LTBP4, MAP2K1, MAP2K2, MAP2K3, MAP2K4, MAP2K5, MAP2K6, MAP3K14, MAPK1, MAPK10, MAPK3, MAPK8, MAPK9, MDK, MET, MRAS, NCK2, NFKB1, NFKB2, NGF, NGFR, NRAS, NRG1, NRG2, NRG3, NRG4, NRP1, NRP2, NTF3, NTF4, NTRK1, NTRK2, NTRK3, NUDT6, OGFR, OGN, PARP1, PDGFA, PDGFB, PDGFC, PDGFD, PDGFRA, PDGFRB, PENK, PGF, PIK3C2A, PIK3C2B, PIK3C2G, PIK3C3, PIK3CA, PIK3CB, PIK3CD, PIK3R1, PIK3R2, PIK3R3, PIK3R4, PIK3R5, PLCB1, PLCB2, PLCB3, PLCB4, PLCD1, PLCD3, PLCD4, PLCE1, PLCG1, PLCG2, PLCH1, PLCH2, PLPP3, PPBP, PRF1, PRKACA, PRKACB, PRKACG, PRKAR1A, PRKAR1B, PRKAR2A, PRKAR2B, PRKCA, PRKCB, PRKCD, PRKCE, PRKCG, PRKCH, PRKCI, PRKCQ, PRKCZ, PRKD1, PRKD3, PRKDC, PROK1, PSIP1, PTN, RAF1, RB1, REL, RELA, RELB, RIPK2, RPS6KA1, RPS6KA2, RPS6KA3, RPS6KA4, RPS6KA6, RPS6KB1, RRAS, RRAS2, SEMA3A, SEMA4B, SEMA4G, SEMA5A, SFN, SMPD1, SMPD2, SMPD3, SPON1, TGFA, TGFB1, TGFB2, TGFB3, TGFBR1, TGFBR3, THPO, TIMP1, TIMP2, TIMP3, TIMP4, TNF, TNFRSF1A, TNFRSF1B, TRADD, TRAF2, TRAF3, TRAF4, TRAF5, TYMP, UTS2, VEGFA, VEGFB, VEGFC, VEGFD, YWHAB, YWHAE, YWHAG, YWHAH, YWHAQ, YWHAZ
Column: oncotarget-05-10198-s002.xlsx-Sheet1-Caspase_Cascade
Caption: tissue transcriptomic data, we obtained the PAS profiles characteristic of the above cancer types (**Supplementary datasets 2**)

Genes (53): CD40, CD40LG, CHUK, IKBKB, IKBKE, IKBKG, JAK3, MAP2K1, MAP2K2, MAP2K3, MAP2K4, MAP2K5, MAP2K6, MAP2K7, MAP3K14, MAP3K7, MAPK1, MAPK10, MAPK11, MAPK12, MAPK13, MAPK14, MAPK3, MAPK8, MAPK9, NFKB1, NFKB2, NFKBIA, NFKBIB, NFKBIE, PIK3C2A, PIK3C2B, PIK3C2G, PIK3C3, PIK3CA, PIK3CB, PIK3CD, PIK3R1, PIK3R2, PIK3R3, PIK3R4, PIK3R5, REL, RELA, RELB, STAT3, TNFAIP2, TRAF1, TRAF2, TRAF3, TRAF3IP2, TRAF5, TRAF6
Column: oncotarget-05-10198-s002.xlsx-Sheet1-CD40_Pathway
Caption: tissue transcriptomic data, we obtained the PAS profiles characteristic of the above cancer types (**Supplementary datasets 2**)

Genes (238): AIFM1, AKT1, ANGPTL6, APAF1, AREG, ATM, BAD, BAK1, BAX, BBC3, BCL2, BCL2L1, BCL2L11, BDNF, BID, BIRC2, BMP1, BMP10, BMP2, BMP3, BMP4, BMP5, BMP6, BMP7, BMP8A, BTC, CASP3, CASP7, CASP8, CASP9, CCN2, CDKN2A, CFLAR, CHEK2, CHUK, CLEC11A, CLEC14A, CRIPTO, CXCL12, CYCS, DAPK3, DAXX, DFFA, DIABLO, DRC4, EGF, EGFR, ENDOG, F2RL3, FADD, FAS, FASLG, FGF1, FGF10, FGF11, FGF12, FGF13, FGF14, FGF16, FGF17, FGF18, FGF19, FGF2, FGF20, FGF21, FGF22, FGF23, FGF4, FGF5, FGF6, FGF7, FGF8, FGFR1, FGFR2, FGFR3, FGFR4, FLT1, FLT4, FYRD1, GAS1, GAS2, GAS6, GDF1, GDF10, GDF15, GDF2, GDF5, GDF6, GDF9, GFER, GH1, GH2, GHRH, GLG1, GMFG, GNRH1, GNRH2, GPC6, HBEGF, HDGF, HGF, HTRA2, IGF1, IGF1R, IGF2, IGF2R, IKBKB, IKBKE, IKBKG, IL2, IL2RA, IL3, IL6, IL9, KDR, KIF23, KIT, KITLG, KLF10, LEFTY1, LEFTY2, LHB, LTBP1, LTBP2, LTBP3, LTBP4, MDK, MDM2, MET, NFKB1, NFKBIA, NFKBIB, NFKBIE, NGF, NGFR, NRG1, NRG2, NRG3, NRG4, NRP1, NRP2, NTF3, NTF4, NTRK1, NTRK2, NTRK3, NUDT6, OGFR, OGN, PARP1, PARP10, PARP11, PARP14, PARP15, PARP16, PARP3, PARP4, PARP6, PARP8, PARP9, PAWR, PDGFA, PDGFB, PDGFC, PDGFD, PDGFRA, PDGFRB, PENK, PGF, PIK3R1, PIK3R2, PIK3R3, PIK3R4, PIK3R5, PLPP3, PMAIP1, PML, PPBP, PPID, PRKCA, PRKCB, PRKCD, PRKCE, PRKCG, PRKCH, PRKCI, PRKCQ, PRKCZ, PRKD1, PRKD3, PROK1, PRPS1, PSIP1, PTN, RIPK1, RPS6KA1, RPS6KA2, RPS6KA3, RPS6KA4, RPS6KA5, RPS6KA6, SEMA3A, SEMA4B, SEMA4G, SEMA5A, SLC25A4, SLC25A5, SLC25A6, SPON1, TGFA, TGFB1, TGFB2, TGFB3, TGFBR1, TGFBR3, THPO, TIMP1, TIMP2, TIMP3, TIMP4, TNF, TNFRSF10A, TNFRSF1A, TNFSF10, TNFSF12, TP53, TP53AIP1, TRADD, TRAF2, TSPO, TYMP, UTS2, VDAC1, VDAC2, VDAC3, VEGFB, VEGFC, VEGFD
Column: oncotarget-05-10198-s002.xlsx-Sheet1-Cellular_Anti-Apoptosis_Pathway
Caption: tissue transcriptomic data, we obtained the PAS profiles characteristic of the above cancer types (**Supplementary datasets 2**)

Genes (194): ACKR4, AKT1, ARRB1, ARRB2, BCAR1, CACNA1A, CACNA2D1, CACNA2D2, CACNA2D3, CACNA2D4, CACNB1, CACNB2, CACNB3, CACNB4, CACNG1, CACNG2, CACNG3, CACNG4, CACNG5, CACNG6, CACNG7, CACNG8, CCL1, CCL11, CCL13, CCL14, CCL15, CCL16, CCL17, CCL18, CCL19, CCL21, CCL22, CCL23, CCL25, CCL26, CCL27, CCL28, CCL3, CCL3L1, CCL4, CCL4L1, CCL4L2, CCL5, CCL7, CCL8, CCR1, CCR2, CCR3, CCR4, CCR5, CCR6, CCR7, CCR8, CCR9, CCRL2, CRK, CX3CL1, CX3CR1, CXCL1, CXCL11, CXCL12, CXCL13, CXCL14, CXCL16, CXCL2, CXCL3, CXCL5, CXCL6, CXCL8, CXCL9, CXCR1, CXCR2, CXCR3, CXCR4, CXCR5, CXCR6, DIRAS3, ELK1, FOS, FPR2, GNA11, GNA12, GNA13, GNA14, GNA15, GNAQ, GNAS, GNB1, GNB2, GNB3, GNB4, GNB5, GNG2, GNG3, GNG4, GRB2, GRK1, GRK2, GRK4, GRK5, GRK6, GRK7, HELLS, HRAS, HRH4, JAK2, JMJD7-PLA2G4B, JUN, KRAS, MAPK1, MAPK11, MAPK12, MAPK13, MAPK14, MAPK3, MAPK4, MAPK6, MAPK7, MAPK8, MAPK9, MRAS, NFKB1, NFKB2, NPTN, NRAS, PDPK1, PF4, PF4V1, PIK3C2A, PIK3C2B, PIK3C2G, PIK3C3, PIK3CA, PIK3CB, PIK3CD, PIK3R1, PIK3R2, PIK3R3, PIK3R4, PIK3R5, PLA2G10, PLA2G12A, PLA2G12B, PLA2G1B, PLA2G2A, PLA2G2C, PLA2G2D, PLA2G2E, PLA2G2F, PLA2G3, PLA2G4A, PLA2G4C, PLA2G5, PLA2G6, PLA2G7, PLCB1, PLCB2, PLCB3, PLCB4, PLCG1, PLCG2, PRKCA, PRKCB, PRKCD, PRKCE, PRKCG, PRKCH, PRKCI, PRKCQ, PRKCZ, PRKD1, PRKD3, PTK2, PTK2B, REL, RELA, RELB, RHOA, RHOB, RHOC, RHOD, RHOG, RHOH, RND2, RND3, RRAS, RRAS2, SRF, STAT5A, STAT5B, XCL1, XCL2, XCR1
Column: oncotarget-05-10198-s002.xlsx-Sheet1-Chemokine_Pathway
Caption: tissue transcriptomic data, we obtained the PAS profiles characteristic of the above cancer types (**Supplementary datasets 2**)

Genes (15): FYRD1, HELLS, HLTF, SMARCA1, SMARCA2, SMARCA4, SMARCA5, SMARCAD1, SMARCB1, SMARCC1, SMARCC2, SMARCD1, SMARCD2, SMARCD3, SMARCE1
Column: oncotarget-05-10198-s002.xlsx-Sheet1-Chromatin_Pathway
Caption: tissue transcriptomic data, we obtained the PAS profiles characteristic of the above cancer types (**Supplementary datasets 2**)

Genes (12): BHLHE40, BHLHE41, BMAL1, CLOCK, CRY1, CRY2, CSNK1E, NR1D1, PER1, PER2, PER3, RORA
Column: oncotarget-05-10198-s002.xlsx-Sheet1-Circadian_Pathway
Caption: tissue transcriptomic data, we obtained the PAS profiles characteristic of the above cancer types (**Supplementary datasets 2**)

Genes (303): ADCY1, ADCY2, ADCY3, AKT1, ANGPTL6, AREG, ATF4, BDNF, BMP1, BMP10, BMP15, BMP2, BMP3, BMP4, BMP5, BMP6, BMP7, BMP8A, BTC, CACNA1A, CACNA1B, CACNA1C, CACNA1D, CACNA1E, CACNA1F, CACNA1G, CACNA1H, CACNA1I, CACNA1S, CACNA2D1, CACNA2D2, CACNA2D3, CACNA2D4, CACNB1, CACNB2, CACNB3, CACNB4, CACNG1, CACNG2, CACNG3, CACNG4, CACNG5, CACNG6, CACNG7, CACNG8, CALM1, CALM2, CALM3, CAMK2A, CAMK2B, CAMK2D, CAMK2G, CAMK4, CCN2, CLEC11A, CLEC14A, CREB1, CREB3, CREB3L4, CREBBP, CRIPTO, CXCL12, DRC4, EGF, EGFR, ELK1, EP300, FGF1, FGF10, FGF11, FGF12, FGF13, FGF14, FGF16, FGF17, FGF18, FGF19, FGF2, FGF20, FGF21, FGF22, FGF23, FGF4, FGF5, FGF6, FGF7, FGF8, FGFR1, FGFR2, FGFR3, FGFR4, FLT1, FLT4, FYRD1, GAS1, GAS2, GAS6, GDF1, GDF10, GDF15, GDF2, GDF5, GDF6, GDF9, GFER, GH1, GH2, GHRH, GLG1, GMFG, GNA11, GNA12, GNA13, GNA14, GNA15, GNAI1, GNAI2, GNAI3, GNAL, GNAO1, GNAQ, GNAS, GNAT1, GNAT2, GNAT3, GNAZ, GNB1, GNB2, GNB3, GNB4, GNB5, GNG10, GNG11, GNG12, GNG13, GNG2, GNG3, GNG4, GNG5, GNG7, GNG8, GNGT1, GNGT2, GNRH1, GNRH2, GPC6, GPR119, GRB2, GRIA1, GRIA2, GRIA3, GRIA4, GRID2, GRIK1, GRIK2, GRIK3, GRM1, GRM2, GRM3, GRM4, GRM5, GRM6, GRM7, GRM8, GTF2B, HBEGF, HDGF, HGF, HRAS, IGF1, IGF1R, IGF2, IGF2R, IL2, IL2RA, IL3, IL4, IL6, IL9, ITPR1, ITPR2, ITPR3, KDR, KIT, KITLG, KLF10, LEFTY1, LEFTY2, LHB, LTBP1, LTBP2, LTBP3, LTBP4, MAP2K1, MAP2K2, MAP2K3, MAP2K4, MAP2K5, MAP2K6, MAPK1, MAPK3, MDK, MET, NGF, NGFR, NRG1, NRG2, NRG3, NRG4, NRP1, NRP2, NTF3, NTF4, NTRK1, NTRK2, NTRK3, NUDT6, OGFR, OGN, P2RY13, PDGFA, PDGFB, PDGFC, PDGFD, PDGFRA, PDGFRB, PENK, PGF, PIK3C2A, PIK3C2B, PIK3C2G, PIK3C3, PIK3CA, PIK3CB, PIK3CD, PIK3R1, PIK3R2, PIK3R3, PIK3R4, PIK3R5, PLCB1, PLCB2, PLCB3, PLCB4, PLCD1, PLCD3, PLCD4, PLCE1, PLCG1, PLCG2, PLCZ1, PLPP3, POLR2A, POLR2B, POLR2C, PPBP, PRKACA, PRKACB, PRKACG, PRKAR1A, PRKAR1B, PRKAR2A, PRKAR2B, PRKCA, PRKCB, PRKCD, PRKCE, PRKCG, PRKCH, PRKCI, PRKCQ, PRKCZ, PRKD1, PRKD3, PSIP1, PTN, RAF1, RPS6KA1, SEMA3A, SEMA4B, SEMA4G, SEMA5A, SOS1, SOS2, SPON1, TBP, TGFA, TGFB1, TGFB2, TGFB3, TGFBR1, TGFBR3, THPO, TIMP1, TIMP2, TIMP3, TIMP4, TYMP, UTS2, VEGFA, VEGFB, VEGFC, VEGFD
Column: oncotarget-05-10198-s002.xlsx-Sheet1-CREB_Pathway
Caption: tissue transcriptomic data, we obtained the PAS profiles characteristic of the above cancer types (**Supplementary datasets 2**)

Genes (34): CXCL8, IFNA1, IFNA10, IFNA13, IFNA14, IFNA16, IFNA17, IFNA2, IFNA21, IFNA4, IFNA5, IFNA6, IFNA7, IFNA8, IFNB1, IFNG, IL10, IL12A, IL12B, IL13, IL15, IL16, IL17A, IL18, IL1A, IL1B, IL2, IL3, IL4, IL5, IL6, IL9, LTA, TNF
Column: oncotarget-05-10198-s002.xlsx-Sheet1-Cytokine_Network_Pathway
Caption: tissue transcriptomic data, we obtained the PAS profiles characteristic of the above cancer types (**Supplementary datasets 2**)

Genes (16): ABL1, ATM, ATR, BLM, BRCA1, CHEK1, CHEK2, E2F1, FANCD2, FANCL, H2AX, NBN, POLE, PRKDC, RAD9A, TP53
Column: oncotarget-05-10198-s002.xlsx-Sheet1-DNA-damage-induced_apoptosis_effect
Caption: tissue transcriptomic data, we obtained the PAS profiles characteristic of the above cancer types (**Supplementary datasets 2**)

Genes (8): ABL1, ATM, ATR, BRCA1, CHEK1, CHEK2, PRKDC, TP53
Column: oncotarget-05-10198-s002.xlsx-Sheet1-DNA-damage-induced_responses_effect
Caption: tissue transcriptomic data, we obtained the PAS profiles characteristic of the above cancer types (**Supplementary datasets 2**)

Genes (131): APEX1, ARPC3, ATM, ATR, ATRIP, BARD1, BRCA1, BRCA2, CCNO, CHEK1, CHEK2, DCLRE1A, ERCC1, ERCC2, ERCC3, ERCC4, ERCC5, ERCC6, ERCC8, FANCA, FANCC, FANCD2, FANCE, FANCF, FANCG, FEN1, GADD45A, GADD45B, GADD45G, GTF2H1, GTF2H2, GTF2H3, HUS1, IGF1, LIG1, LIG3, LIG4, MAPK10, MAPK11, MAPK12, MAPK13, MAPK14, MAPK8, MAPK9, MBD4, MDM2, MGMT, MRE11, MSH2, MSH3, MSH6, NBN, NTHL1, OGG1, PARP1, PCNA, PNKP, POLA1, POLB, POLD1, POLD2, POLD4, POLE, POLE2, POLE4, POLG, POLH, POLK, POLQ, POLR1A, POLR1B, POLR1C, POLR1D, POLR2A, POLR2B, POLR2C, POLR3D, POLR3F, POLR3K, PRKDC, PSMA1, PSMA2, PSMA3, PSMA4, PSMA5, PSMA6, PSMA7, PSMB1, PSMB10, PSMB2, PSMB3, PSMB4, PSMB5, PSMB6, PSMB7, PSMB8, PSMB9, PSMC1, PSMC2, PSMC3, PSMC4, PSMC5, PSMC6, PSMD1, PSMD2, PSMD3, PSMD4, PSMD5, PSMD6, PSMD7, RAD1, RAD17, RAD23B, RAD50, RAD51, RAD52, RAD9A, RPA2, RPA3, SMUG1, TENT4A, TP53, TREX1, TREX2, XAB2, XPA, XPC, XRCC1, XRCC4, XRCC5, XRCC6
Column: oncotarget-05-10198-s002.xlsx-Sheet1-DNA_Repair_Mechanisms_Pathway
Caption: tissue transcriptomic data, we obtained the PAS profiles characteristic of the above cancer types (**Supplementary datasets 2**)

Genes (93): ABI1, AKT1, AKT2, AKT3, ARAF, BRAF, CAV1, CAV2, CBL, CDH1, CHUK, CSK, CTNNB1, DIRAS3, DOK2, EGF, EGFR, ELK1, EPS8, ERBB2, FOS, GAB1, GRB2, HRAS, IKBKB, IKBKE, IKBKG, JAK1, JAK2, JUN, KRAS, MAP2K1, MAP2K2, MAP2K4, MAP2K7, MAP3K1, MAP3K10, MAPK1, MAPK10, MAPK3, MAPK8, MAPK9, MRAS, MUC1, MYC, NCK1, NCK2, NFKB1, NRAS, PAK1, PDPK1, PIK3R1, PIK3R2, PIK3R3, PIK3R4, PIK3R5, PLCG1, PRKCA, PRKCB, PRKCD, PRKCE, PRKCG, PRKCH, PRKCI, PRKCQ, PRKCZ, PRKD1, PRKD3, PTK2, PXN, RAB5A, RAC1, RAF1, RASA1, RHOA, RHOB, RHOC, RHOD, RHOG, RHOH, RND2, RND3, RRAS, RRAS2, SOS1, SOS2, SRC, STAT1, STAT3, USP6NL, VAV1, VAV2, VAV3
Column: oncotarget-05-10198-s002.xlsx-Sheet1-EGFR_Pathway
Caption: tissue transcriptomic data, we obtained the PAS profiles characteristic of the above cancer types (**Supplementary datasets 2**)

Genes (77): AKT1, ARAF, AREG, BRAF, BTC, CDC42, EGF, EGFR, ELK1, ERBB2, ERBB3, ERBB4, EREG, FOS, FOXO1, GRB2, GSK3B, HBEGF, HRAS, JUN, KRAS, MAP2K1, MAP2K2, MAP2K3, MAP2K6, MAPK1, MAPK10, MAPK11, MAPK12, MAPK13, MAPK14, MAPK3, MAPK6, MAPK7, MAPK8, MAPK9, MRAS, MTOR, NCK1, NCK2, NRAS, NRG1, NRG2, NRG3, NRG4, PAK1, PAK2, PAK3, PAK4, PAK5, PAK6, PDPK1, PIK3R1, PIK3R2, PIK3R3, PIK3R4, PIK3R5, PLCG1, PLCG2, PRKCA, PRKCB, PRKCD, PRKCE, PRKCG, PRKCH, PRKCI, PRKCQ, PRKCZ, PRKD1, PRKD3, RAF1, RPS6KB1, RRAS, RRAS2, SOS1, SOS2, TGFA
Column: oncotarget-05-10198-s002.xlsx-Sheet1-ErbB_Family_Pathway
Caption: tissue transcriptomic data, we obtained the PAS profiles characteristic of the above cancer types (**Supplementary datasets 2**)

Paper: PMC4259415 (part 1 of 4)
